Gene lists read by software from the paper's tables and supplementary files (Rummagene). Names were converted to human gene symbols, whatever the organism studied; row order is not kept.

Genes (37): AKT1, CDK10, CDK17, CDK9, CHEK1, CSF1R, DCLK1, EPHA2, EPHA4, EPHB4, ERBB2, FER, FES, FRK, JAK3, KIT, MAPKAPK3, MST1R, NTRK2, PDGFRB, PDPK1, PHKA1, PRKACG, PRKAR2B, PRKCB, PRKCZ, PTK2B, PTK6, RAF1, RET, ROCK2, RPS6KA3, RPS6KA5, SRC, TEC, TYRO3, ZAP70
Column: 12964_2025_2276_MOESM4_ESM.xlsx-Sheet1-Unnamed_1

Genes (16): CDK1, CDK2, CDK7, CDKL5, GSK3A, IKBKE, MAPK10, MAPK11, MAPK13, MAPK14, MAPK3, MAPK7, MAPK8, MAPK9, PKN1, TBK1
Column: 12964_2025_2276_MOESM4_ESM.xlsx-Sheet1-Unnamed_4

Genes (9): CDKL1, CSNK1A1, CSNK1D, CSNK1E, DAPK2, GSK3B, MAPK1, MAPK12, MAPK15
Column: 12964_2025_2276_MOESM4_ESM.xlsx-Sheet1-Unnamed_8

Paper: PMC12139146
